Paper: PMC8468417
Source: Rummagene, which extracts columns of genes from supplementary tables. Genes are given as human symbols even where the study used another organism, and not in the table's order.

Column: cells-10-02438.nxml--Associated_Genes
Caption: toxic aggregates which disrupt the proper functioning of the cell’s different processes ([2] and **Table 1**)  Neurodegenerative diseases: principal proteins, mechanism of toxicity, related chaperones and current treatmentsMAPTAmyloid βSNCAUCHL1ParkinPINK1DJ-1LRRK2GCaseHTTSOD1TDP-43C9orf72FUSUbiquilin2TBK1Profilin1
Genes (8): TBK1, TARDBP, FUS, PINK1, UCHL1, C9orf72, PARK7, LRRK2
